Source: Rummagene, which extracts columns of genes from supplementary tables. Genes are given as human symbols even where the study used another organism, and not in the table's order.

Genes (24): AIF1, ALOX5, ALOX5AP, C1QA, C1orf162, CD14, CD74, CD86, FCGR2A, FGL2, FHL2, FPR3, GIMAP4, HCLS1, HCST, HLA-DMA, HLA-DMB, HLA-DOA, HLA-DPA1, HLA-DQA1, HLA-DQB1, HLA-DRA, HLA-DRB4, JAML
Column: 12885_2020_Article_6542.nxml--Gene_Symbol
Caption: patients that developed metastases, and no upregulated genes were found in the profiles (Fig. **1**)  The statistical metrics for the DEGsAIF1ALOX5ALOX5APAMICA1C1orf162C1QACD14CD74CD86FCGR2AFGL2FHL2FPRL2GIMAP4HCLS1HCSTHLA-DMAHLA-DMBHLA-DOAHLA-DPA1HLA-DQA1HLA-DQB1HLA-DRAHLA-DRB4

Paper: PMC6988291
